Paper: PMC6657146
Gene lists read by software from the paper's tables and supplementary files (Rummagene). Names were converted to human gene symbols, whatever the organism studied; row order is not kept.

Column: 12263_2019_Article_643.nxml--Gene
Caption: More than **2**  Differentially expressed genes related to energy metabolism, muscle structure, and stress response35AL vs. 22ALLipid metabolic processACSL1ITGAVCD36FABP3DLDCPT1BLPLSCDDECR1ACADLACADMACOX1CYP2E1ATP5BFASNAPOC3CPT1ALPINIPPARGC-1Glucose metabolic processUGP2GPIGPD1PFKMTPI1PKM2PGM1PCK1Muscle structure developmentSHOC2CASQ1MYH4ACTA1ACTA2ACTC1BIN1HMGB1SGCAITGB1CTNNB1MSTNMYO1BPPP3CBCAV2TPM2TNNT3TNNI1LMNAMYOTTPM3TNNI3Cellular response to stressGTF2H4ERCC1HSPA1LMLH1GADD45ACDKN1AMBCXCL10MAPK14TICAM2Cellular response to hormone stimulusNR3C1GHRACVR1ADRB2IFNGR2FOLR2ADIPOR1
Genes (64): ACADL, ACADM, ACOX1, ACSL1, ACTA1, ACTA2, ACTC1, ACVR1, ADIPOR1, ADRB2, APOC3, ATP5F1B, BIN1, CASQ1, CAV2, CD36, CDKN1A, CPT1A, CPT1B, CTNNB1, CXCL10, CYP2E1, DECR1, DLD, ERCC1, FABP3, FASN, FOLR2, GADD45A, GHR, GPD1, GPI, GTF2H4, HMGB1, HSPA1L, IFNGR2, ITGAV, ITGB1, LMNA, LPL, MAPK14, MB, MLH1, MSTN, MYH4, MYO1B, MYOT, NR3C1, PCK1, PFKM, PGM1, PKM, PPP3CB, SCD, SGCA, SHOC2, TICAM2, TNNI1, TNNI3, TNNT3, TPI1, TPM2, TPM3, UGP2
